Paper: PMC12856296
Gene lists read by software from the paper's tables and supplementary files (Rummagene). Names were converted to human gene symbols, whatever the organism studied; row order is not kept.

Column: mmc1.pdf-1-Gene_Symbol
Genes (8): A4GNT, DEFB121, DNASE2B, GSTM3, ITGB5, PGA4, TSHR, ZNF174

Column: mmc1.pdf-2-Gene_Symbol; mmc1.pdf-3-Gene_Symbol
Genes (9): CSF1, FTHL17, LMNB2, PGA4, PLEKHA1, RBM23, SMC3, ST3GAL2, TMIGD2

Column: mmc1.pdf-4-Unnamed_1
Genes (10): BUB1, CSF1, H2AC1, H2BC12, PLEKHA1, RPL30, SMC3, ST3GAL2, VIM, XRCC6

Column: mmc1.pdf-5-Unnamed_1
Genes (8): CSF1, IFI16, LMNB2, MATK, NSDHL, PGA4, RBM23, TBP
